Paper: PMC13770933
Gene lists read by software from the paper's tables and supplementary files (Rummagene). Names were converted to human gene symbols, whatever the organism studied; row order is not kept.

Column: Table2.docx-0-Gene
Genes (40): ANXA2, ARHGDIB, ARPC1B, CALR, CAV1, CAV2, CAVIN1, CAVIN3, CD63, COL17A1, COTL1, CRIP1, CTNNAL1, EMP3, F3, FLNA, FST, FTH1, GPX1, IKBIP, ITGA3, ITGB1, ITGB4, LAMB3, LGALS1, MMP10, MT1E, MT2A, PDIA4, PDLIM1, PDPN, PTHLH, RHOC, S100A13, STMN1, TAGLN, TGFBI, TMSB10, TMSB4X, VASP
